Paper: PMC10898717 (part 2 of 3)
Gene lists read by software from the paper's tables and supplementary files (Rummagene). Names were converted to human gene symbols, whatever the organism studied; row order is not kept.

Column: mmc4.xlsx-male_meso_markergenes_res0_3-gene
Genes (1828): ABCC3, ABHD11, ABRACL, ABT1, ACAA2, ACADVL, ACAT2, ACD, ACIN1, ACSL4, ACSL5, ACTB, ACTG1, ACTN1, ACTN4, ACTR3, ADGRG1, ADH5, ADISSP, ADK, ADM, ADPRS, ADSL, AFDN, AGO2, AGPAT2, AHCY, AIG1, AK6, AKAP12, AKAP13, AKAP9, AKIRIN2, AKR1A1, AKR1B1, AKR7A2, ALCAM, ALDH9A1, ALG3, ALG5, ALKBH7, AMD1, AMIGO2, ANAPC11, ANAPC13, ANAPC16, ANAPC5, ANGPTL4, ANKLE2, ANKRD12, ANP32A, ANP32B, ANP32E, ANTKMT, ANXA1, ANXA11, ANXA2, ANXA3, ANXA4, ANXA5, AOPEP, AP1S1, AP1S2, AP2B1, AP2M1, AP2S1, APEX1, APLP2, APMAP, APOE, APP, APPL1, APRT, AREG, ARF1, ARF4, ARF5, ARHGAP18, ARHGAP29, ARHGAP5, ARID5B, ARL2, ARL3, ARL4C, ARL6IP4, ARL6IP5, ARMCX3, ARPC1A, ARPC1B, ARPC2, ARPC4, ARPC5, ARPP19, ASAP1, ASPH, ASRGL1, ATAD3A, ATAD3B, ATF3, ATF4, ATIC, ATOX1, ATP1A1, ATP1B1, ATP1B3, ATP2B1, ATP5F1A, ATP5F1C, ATP5F1D, ATP5F1E, ATP5IF1, ATP5MC1, ATP5MC2, ATP5MC3, ATP5ME, ATP5MG, ATP5PD, ATP5PF, ATP5PO, ATP6AP2, ATP6V0B, ATP6V1F, ATP6V1G1, ATXN10, ATXN7L3B, AUP1, AURKAIP1, AXL, B2M, BACC1, BAG1, BANF1, BASP1, BAX, BBLN, BCAM, BCAP31, BCAR1, BCKDK, BCL2L1, BCL2L12, BCLAF1, BEX1, BEX2, BEX3, BICD1, BIRC2, BIRC3, BLOC1S1, BMERB1, BMP2, BOD1, BOD1L1, BOLA2, BOLA3, BOP1, BRD2, BRD4, BRI3, BRK1, BRMS1, BSG, BST2, BTG1, BTG2, BTG3, BZW1, BZW2, C11orf58, C12orf57, C12orf75, C18orf32, C19orf33, C19orf53, C1QBP, C1orf174, C1orf21, C1orf35, C8orf33, CADM1, CALD1, CALM2, CALR, CALU, CAMK2N1, CAMTA1, CAP1, CAPG, CAPN1, CAPN2, CAPNS1, CAPRIN1, CAPZA1, CAPZB, CARHSP1, CAST, CAV1, CAVIN1, CAVIN3, CBR1, CBX1, CBX5, CCAR1, CCDC107, CCDC124, CCDC167, CCDC25, CCDC50, CCDC82, CCDC85C, CCDC86, CCL2, CCN2, CCNB1IP1, CCNC, CCND1, CCND2, CCNI, CCNL1, CCT2, CD151, CD24, CD2AP, CD320, CD44, CD46, CD47, CD55, CD59, CD63, CD81, CD9, CD99, CDC26, CDC42, CDC42EP1, CDC42EP3, CDCA4, CDCP1, CDH1, CDH11, CDH2, CDH6, CDK12, CDK2AP2, CDK4, CDK6, CDV3, CEBPD, CEBPZ, CENPM, CENPV, CENPX, CEP170, CETN2, CFAP298, CFAP36, CFAP97, CFDP1, CFL1, CFLAR, CHAF1A, CHCHD1, CHD2, CHD4, CHEK1, CHIC2, CHID1, CHLSN, CHMP2A, CHMP2B, CHMP4A, CHORDC1, CHURC1, CIAPIN1, CIB1, CIRBP, CISD1, CISD3, CKAP4, CKLF, CKS1B, CKS2, CLDN1, CLDN3, CLDN4, CLDN6, CLDN7, CLINT1, CLPP, CLSPN, CLTA, CMSS1, CMTM3, CMTM6, CMTM7, CNIH1, CNN2, CNN3, CNOT7, CNPY2, COA3, COA4, COL18A1, COL4A1, COL4A2, COL6A1, COL6A2, COMMD4, COMT, COPE, COPS2, COPZ1, COTL1, COX14, COX16, COX4I1, COX6A1, COX6B1, COX7C, COX8A, COXFA4, CPA4, CPM, CPNE1, CPSF6, CPXM1, CRABP2, CREB3, CRIM1, CRIP1, CRIP2, CSNK1A1, CSNK1E, CSRP1, CSRP2, CST3, CSTB, CTHRC1, CTNNA1, CTNNAL1, CTSB, CTSC, CTSD, CTSL, CTTNBP2NL, CUX1, CXADR, CXCL1, CXCL2, CXCL8, CXXC5, CYB5A, CYB5B, CYBA, CYC1, CYP51A1, DAP, DBI, DBN1, DBNDD2, DCBLD2, DCDC2, DCTN3, DCTPP1, DCXR, DDAH2, DDRGK1, DDT, DDX17, DDX21, DDX39B, DDX3Y, DDX49, DDX5, DEF8, DEGS1, DEK, DESI1, DGCR6L, DHRS7B, DHX29, DHX36, DKK3, DLC1, DMKN, DNAJA1, DNAJC1, DNAJC10, DNAJC15, DNAJC19, DNAJC2, DNAJC9, DNMT1, DNPH1, DNTTIP1, DNTTIP2, DPH2, DPM2, DPP7, DRAP1, DRC9, DRG2, DSP, DST, DSTN, DTYMK, DUSP1, DUSP23, DUSP6, DUT, DYNC1H1, DYNC1I2, DYNC2I2, DYNLL1, DYNLRB1, DYNLT3, EBNA1BP2, EBP, EBPL, ECE1, ECHS1, ECT2, EDN1, EEA1, EEF1AKMT4, EEF1B2, EEF1D, EEF1E1, EEF1G, EEF2KMT, EFNB2, EGFR, EGR1, EHBP1, EI24, EID1, EIF1, EIF1AX, EIF1B, EIF2B3, EIF2S2, EIF3D, EIF3F, EIF3I, EIF3J, EIF3K, EIF3M, EIF4A2, EIF4EBP1, EIF4G2, EIF4G3, EIF5, EIF5A, EIF5B, EIF6, ELAVL1, ELF3, ELK3, ELOC, ELOVL1, ELP5, ELP6, EMC10, EMC7, EMG1, EMP1, EMP3, EMX2, ENAH, ENC1, ENO1, EPB41L2, EPC1, EPCAM, EPN1, EPRS1, ERCC1, ERG28, ERGIC2, ERH, ERP29, ERRFI1, ETF1, ETS1, EVA1A, EXOSC1, EXOSC3, EXOSC5, EXOSC7, EXOSC8, EXOSC9, EZR, F11R, F2R, F3, FAAP20, FABP5, FAM107B, FAM120A, FAM133B, FAM174C, FAM177A1, FAM32A, FAM50A, FARSA, FAS, FASN, FASTK, FAT1, FAU, FBL, FBLIM1, FBXO17, FBXW5, FCGRT, FDFT1, FDPS, FDX2, FEN1, FERMT2, FEZ2, FGFR1, FHL2, FHL3, FIBP, FIS1, FKBP11, FKBP1A, FKBP3, FKBP4, FKBP8, FLAD1, FLNA, FLNB, FLNC, FLOT1, FNBP1L, FNBP4, FNDC3A, FNTA, FOS, FOSB, FOSL1, FOXC2, FOXP1, FRMD3, FSCN1, FSTL1, FTH1, FTL, FTSJ3, FUCA2, FUOM, FUS, FXYD2, FXYD5, GABARAP, GADD45A, GADD45B, GADD45GIP1, GAL, GAPDH, GATA3, GCHFR, GCSH, GDE1, GDI2, GET3, GFUS, GGCT, GHITM, GIGYF2, GINS2, GIPC1, GLO1, GLS, GMNN, GNAI2, GNAI3, GNAS, GNB1, GNG11, GNG5, GNL2, GNL3, GNPDA1, GOLGA4, GOLIM4, GOSR1, GOT2, GPAA1, GPBP1, GPC1, GPC3, GPRC5C, GPS1, GPS2, GPX4, GRN, GSDMD, GSN, GSPT1, GSTM3, GSTO1, GSTP1, GTF2F2, GTF2I, GTF3A, GTF3C6, GTPBP4, GTPBP6, GUK1, GYPC, H1-10, H2AX, H2AZ1, H2AZ2, H3-3A, H3-3B, H4C3, HACD3, HADHB, HARS1, HAT1, HAX1, HBEGF, HCFC1R1, HDAC1, HDDC2, HDGFL3, HECTD1, HELLS, HERPUD1, HIF1A, HIGD1A, HIGD2A, HIKESHI, HINT1, HIPK2, HIVEP3, HLA-A, HLA-B, HLA-C, HLA-E, HM13, HMGA1, HMGA2, HMGB1, HMGB2, HMGB3, HMGN1, HMGN2, HMGN3, HNF1B, HNRNPA0, HNRNPA1, HNRNPA1L3, HNRNPA2B1, HNRNPA3, HNRNPD, HNRNPDL, HNRNPH3, HNRNPL, HNRNPM, HNRNPR, HNRNPU, HNRNPUL1, HOXB2, HOXB6, HOXB7, HPRT1, HRAS, HS3ST1, HSD17B10, HSP90AA1, HSP90AB1, HSP90B1, HSPA5, HSPA8, HSPA9, HSPBP1, HTRA1, HTRA2, HYAL2, HYI, IAH1, IARS1, ICAM1, ID1, ID2, ID3, ID4, IDH2, IDH3B, IDH3G, IER2, IER3, IFITM2, IFITM3, IFRD1, IFRD2, IFT22, IFT25, IGF2BP1, IGF2BP2, IGF2BP3, IGFBP2, IGFBP3, IGFBP4, IGFBP6, IGFBP7, IKBIP, IL32, IL6ST, IL7R, ILF3, ILK, IMMT, IMP3, IMP4, IMPDH2, INHBA, INO80E, IPO4, IPO7, IRF3, ISG20, ISYNA1, ITGA2, ITGA3, ITGA6, ITGAE, ITGAV, ITGB1, ITGB1BP1, ITGB6, ITM2B, ITM2C, ITPRID2, IVNS1ABP, JAG1, JAK1, JMJD1C, JPT1, JTB, JUN, JUNB, JUND, JUP, KCMF1, KCNJ15, KCNK1, KDELR2, KDM5B, KHDRBS1, KIF5B, KLF10, KLF5, KLF6, KNOP1, KPNA4, KRAS, KRR1, KRT18, KRT19, KRT7, KRT8, KRTCAP2, KTN1, KXD1, LAD1, LAGE3, LAMB1, LAMC1, LAMC2, LAMTOR1, LAMTOR2, LAMTOR4, LAP3, LAPTM4A, LAPTM4B, LAS1L, LDHA, LDHB, LEO1, LEPROT, LGALS1, LGALS3, LHX1, LIMA1, LIMD2, LIMS1, LMAN1, LMF2, LMNA, LMO7, LPP, LRPAP1, LRRFIP2, LRRTM1, LSM10, LSM12, LSM2, LSM3, LSM4, LSM5, LSM7, LUC7L3, LUZP1, LY6E, LYPD1, LYPLA2, MACF1, MACROH2A1, MACROH2A2, MAD2L1, MAF1, MAFB, MAFF, MAGED2, MAGEF1, MAGT1, MAL2, MALL, MALT1, MANBAL, MAP1B, MAP1LC3B, MAP2K3, MAP4, MAP4K4, MAP9, MAPKAP1, MAPKAPK3, MARCKS, MARCKSL1, MAST4, MAT2A, MBNL1, MCFD2, MCL1, MCM3, MCM4, MCM5, MCM6, MCM7, MCRIP1, MCRIP2, MDFI, MDK, MED10, MED27, MEIS1, MESD, MEST, MET, METTL26, METTL9, MEX3A, MFAP2, MFF, MFGE8, MFHAS1, MGLL, MGST1, MGST3, MICAL2, MICOS13, MIEN1, MIF, MIS18A, MLEC, MMP7, MOCS2, MPC2, MPDU1, MPG, MPST, MPV17, MRM2, MRPL1, MRPL11, MRPL12, MRPL15, MRPL16, MRPL2, MRPL20, MRPL28, MRPL34, MRPL37, MRPL38, MRPL4, MRPL40, MRPL43, MRPL48, MRPL51, MRPL54, MRPL55, MRPL57, MRPS11, MRPS12, MRPS15, MRPS16, MRPS17, MRPS2, MRPS21, MRPS24, MRPS25, MRPS26, MRPS28, MRPS33, MRPS34, MRPS6, MRPS7, MRTO4, MSH2, MSN, MT-CO1, MT-CO2, MT-CO3, MT-CYB, MT-ND1, MT-ND2, MT-ND3, MT-ND4, MT-ND5, MT1E, MT2A, MTCH1, MTCH2, MTDH, MTF2, MTFP1, MTG1, MTHFD1, MTHFD2, MTSS1, MVB12A, MYADM, MYC, MYDGF, MYG1, MYH10, MYH9, MYL12A, MYL12B, MYL6, MYL6B, MYL9, MYO10, MYO5B, MYO6, MYOF, MZT2A, MZT2B, N4BP2L2, NAA10, NAA20, NAA38, NABP2, NAE1, NAP1L1, NAP1L4, NARS1, NASP, NAXE, NBDY, NCEH1, NCLN, NDN, NDUFA11, NDUFA13, NDUFA2, NDUFA8, NDUFA9, NDUFAB1, NDUFAF2, NDUFAF8, NDUFB10, NDUFB11, NDUFB4, NDUFB7, NDUFB8, NDUFC2, NDUFS2, NDUFS5, NDUFS6, NDUFS7, NDUFS8, NDUFV1, NDUFV2, NECTIN2, NEDD8, NENF, NES, NFAT5, NFIB, NFIC, NFKBIA, NFKBIZ, NHERF2, NHP2, NICOL1, NIFK, NKTR, NME1, NME2, NME4, NOC4L, NONO, NOP56, NPC2, NPM3, NPW, NR2C2AP, NR2F1, NR2F2, NR2F6, NR3C1, NRDC, NREP, NRIP1, NSRP1, NT5DC2, NT5E, NTM, NTMT1, NTRK2, NUB1, NUBP2, NUCKS1, NUDT15, NUDT16L1, NUDT5, NUP62, NUPR1, NUTF2, OCIAD2, ODC1, OPTN, ORAI2, OSTC, OXA1L, P3H2, P4HA2, P4HB, PA2G4, PABPC1, PABPN1, PACSIN3, PAFAH1B1, PAFAH1B3, PAGR1, PAIP1, PALLD, PAM16, PAPPA, PAPSS1, PARD6B, PARK7, PARL, PARP1, PAWR, PAX8, PAXX, PBRM1, PCBD1, PCDH7, PCNA, PDAP1, PDCD2, PDCD5, PDCD6, PDIA3, PDIA4, PDIA6, PDLIM1, PDLIM2, PDLIM4, PDLIM5, PDLIM7, PEA15, PEBP1, PEPD, PERP, PFDN1, PFDN2, PFDN5, PFDN6, PFKP, PFN1, PFN2, PGAM1, PGD, PGK1, PGLS, PGP, PGRMC1, PHACTR2, PHACTR4, PHAX, PHB1, PHB2, PHF14, PHGDH, PHIP, PHLDA1, PHLDA2, PIH1D1, PIM3, PITPNC1, PKM, PLA2G12A, PLA2R1, PLAT, PLAU, PLAUR, PLD3, PLEK2, PLEKHA1, PLEKHJ1, PLIN2, PLK2, PLP2, PLPP3, PLTP, PLXDC2, PMAIP1, PMEPA1, PMF1, PMP22, PMVK, PNISR, PNN, PNO1, PNOC, PNP, PNRC2, PODXL, POLD2, POLD3, POLD4, POLE4, POLR1D, POLR1E, POLR1G, POLR1H, POLR2G, POLR2H, POLR2I, POLR2J, POLR2J3, POLR2L, POLR3K, PON2, POP5, POP7, PPA1, PPDPF, PPFIBP1, PPIA, PPIB, PPIE, PPIH, PPP1CA, PPP1CB, PPP1R12A, PPP1R14B, PPP1R15A, PPP2CB, PPP2R2A, PPP2R3A, PPT1, PRDX1, PRDX2, PRDX3, PRDX4, PRDX5, PRDX6, PRELID1, PRKCSH, PRKDC, PRMT1, PRMT5, PRNP, PRPF31, PRPF38B, PRPF4, PRSS23, PRXL2A, PSAP, PSAT1, PSIP1, PSMA3, PSMA4, PSMA7, PSMB10, PSMB3, PSMB5, PSMC1, PSMC3, PSMC5, PSMD12, PSMD13, PSMD2, PSMD3, PSME1, PSME2, PSMG1, PSMG3, PTBP1, PTBP3, PTGES2, PTGES3, PTGR1, PTMA, PTMS, PTOV1, PTP4A2, PTPMT1, PTPN14, PTRH2, PTS, PTTG1, PTX3, PXMP2, PYCR1, QSOX1, QTRT1, RAB13, RAB1A, RAB25, RAB34, RAB3B, RAB5A, RAB5C, RAB7A, RABAC1, RABGGTB, RABL6, RAC1, RAC3, RAD23B, RAD50, RAI14, RALA, RALB, RAMP1, RANBP1, RANGAP1, RAP1B, RARS1, RASSF7, RBBP4, RBBP7, RBCK1, RBFA, RBM25, RBM3, RBM39, RBM4, RBMS1, RBMX, RBP1, RBPMS, RBX1, RCN1, RCN2, RDH11, RDX, RELB, RER1, REX1BD, REXO2, RFC2, RFC4, RFK, RFLNB, RFXANK, RGS10, RHEB, RHOA, RHOBTB3, RHOC, RHOD, RHOT2, RIOK2, RIOK3, RLIG1, RNASEH2B, RNASEH2C, RNASEK, RNASET2, RND3, RNF213, RNH1, RNMT, ROCK2, ROMO1, RPA2, RPA3, RPAIN, RPF2, RPL10, RPL11, RPL13, RPL13A, RPL14, RPL17, RPL18, RPL18A, RPL19, RPL21, RPL22, RPL22L1, RPL23, RPL26, RPL26L1, RPL27, RPL27A, RPL28, RPL34, RPL35, RPL36, RPL36A, RPL36AL, RPL37, RPL37A, RPL39, RPL4, RPL41, RPL7, RPL7A, RPL9, RPLP0, RPLP2, RPN2, RPS10, RPS11, RPS12, RPS13, RPS14, RPS15, RPS16, RPS17, RPS18, RPS19, RPS19BP1, RPS2, RPS20, RPS21, RPS23, RPS24, RPS25, RPS26, RPS27, RPS27A, RPS28, RPS29, RPS3, RPS3A, RPS4X, RPS4Y1, RPS5, RPS6KB2, RPS9, RPSA, RPUSD1, RRAGA, RRAS2, RRM1, RRP9, RSL1D1, RSL24D1, RSRC1, RSRC2, RTL8A, RTL8C, RTN3, RTN4, RTRAF, RUSC1, RUVBL1, RWDD4, S100A10, S100A11, S100A13, S100A14, S100A16, S100A2, S100A4, S100A6, SAC3D1, SAE1, SAFB2, SAMM50, SAP18, SAR1A, SARAF, SAT1, SBDS, SCAND1, SCCPDH, SCOC, SCP2, SDC2, SDCBP, SDHA, SDHAF3, SDHC, SEC11A, SEC11C, SEC61B, SEC61G, SEC62, SEC63, SELENOH, SELENOK, SELENOS, SELENOT, SELENOW, SEM1, SEPTIN11, SEPTIN2, SEPTIN7, SERF2, SERINC2, SERP1, SERPINB1, SERPINE1, SERPINE2, SERPINH1, SERTAD1, SET, SF3B6, SFN, SFPQ, SFXN4, SGCB, SGK1, SH3BGRL3, SH3GLB1, SHARPIN, SHMT2, SIGMAR1, SINHCAF, SIVA1, SKA2, SKIL, SKP1, SLBP, SLC1A5, SLC20A1, SLC25A11, SLC25A24, SLC25A37, SLC25A39, SLC25A5, SLC25A6, SLC35B1, SLC38A2, SLC38A5, SLC39A1, SLC39A10, SLC39A3, SLC3A2, SLC52A2, SLC5A3, SLC75A1, SLC7A5, SLIRP, SLX9, SMAD7, SMAGP, SMARCA1, SMARCA4, SMARCB1, SMARCC1, SMARCE1, SMC1A, SMC2, SMC3, SMC4, SMCHD1, SMDT1, SMIM12, SMIM7, SMOX, SMS, SND1, SNF8, SNRNP25, SNRNP40, SNRNP70, SNRPA, SNRPC, SNRPD2, SNRPD3, SNRPE, SNRPF, SNRPN, SNW1, SNX2, SNX3, SNX6, SOD2, SOWAHC, SOX17, SOX4, SOX9, SPAG9, SPARC, SPART, SPATS2, SPATS2L, SPCS1, SPCS2, SPDL1, SPG21, SPIN1, SPINT1, SPINT2, SPP1, SPRY2, SPTBN1, SQLE, SQOR, SQSTM1, SREK1, SRFBP1, SRI, SRM, SRP14, SRP19, SRP9, SRRM2, SRSF10, SRSF11, SRSF2, SRSF3, SRSF9, SSB, SSNA1, SSR1, SSR2, SSR3, SSRP1, SSU72, ST13, ST3GAL1, ST6GALNAC3, STAP2, STARD3NL, STAT1, STC1, STK25, STMN1, STMP1, STOML2, STUB1, STX10, SUMO1, SUMO2, SUPT16H, SURF1, SURF2, SVBP, SVIL, SWI5, SYNCRIP, SYNE1, SYNE2, SYNGR2, SYNJ2, TACSTD2, TAF15, TAF1D, TAGLN, TAGLN2, TALDO1, TARS1, TAX1BP1, TAX1BP3, TBC1D9, TBCA, TBCB, TBX3, TCEA1, TCEAL4, TCEAL8, TCIM, TDG, TEAD4, TECR, TERF1, TERF2IP, TES, TEX264, TEX30, TFAM, TFDP1, TFPI, TFPI2, TGFB1I1, TGIF1, TGM2, THBS1, THOC6, THOP1, THRAP3, THUMPD1, TIMM10, TIMM13, TIMM17A, TIMM17B, TIMM50, TIMM8B, TIMMDC1, TIMP1, TIMP3, TINAGL1, TIPIN, TJP1, TKT, TLE1, TLE5, TLN1, TM4SF1, TM4SF18, TMA7, TMBIM4, TMED2, TMED3, TMED9, TMEM123, TMEM126B, TMEM141, TMEM147, TMEM14C, TMEM160, TMEM167A, TMEM179B, TMEM208, TMEM219, TMEM223, TMEM230, TMEM258, TMEM59, TMEM9, TMEM97, TMEM98, TMPO, TMSB10, TMSB4X, TMUB1, TMX3, TNFAIP3, TNFRSF10D, TNFRSF11B, TNFRSF12A, TNFRSF1A, TNFRSF6B, TNPO1, TOMM20, TOMM22, TOMM34, TOMM40, TOMM5, TOMM6, TOMM7, TOX3, TP53BP2, TP53I3, TPD52L1, TPGS2, TPI1, TPM1, TPM2, TPM3, TPM4, TPRKB, TPT1, TRABD, TRAF4, TRAM1, TRAP1, TRAPPC1, TRAPPC2L, TRAPPC5, TRIM47, TRIM8, TRIP6, TRMT1, TRMT112, TRMT61A, TSC22D1, TSFM, TSPAN14, TSPAN3, TSPAN4, TSPAN5, TSPAN6, TSPO, TTC1, TTC3, TUBA1A, TUBA1B, TUBA4A, TUBB, TUBB2A, TUBB2B, TUBB3, TUBB4B, TUBB6, TUBG1, TUBGCP2, TUFM, TUSC3, TXN, TXN2, TXNIP, TXNRD1, TXNRD2, TYMP, TYMS, TYW3, UACA, UBA52, UBC, UBE2B, UBE2D3, UBE2E3, UBE2H, UBE2T, UBE2V1, UBTF, UCHL1, UCHL5, UFC1, UFM1, UGCG, UGDH, UGT2B7, UHRF1, UNG, UPP1, UQCC2, UQCC3, UQCR10, UQCR11, UQCRB, UQCRC1, UQCRH, UQCRQ, UROD, UROS, USP1, USP47, UXS1, VAMP2, VAMP5, VAMP8, VAPA, VBP1, VCAN, VCL, VCP, VDAC1, VDAC3, VGF, VIM, VKORC1, VPS28, VPS35, VRK1, VTI1B, WASL, WBP4, WDR18, WDR43, WDR74, WDR83OS, WEE1, WFDC2, WIPI2, WLS, WNK1, WSB1, WT1, WWC2, WWTR1, XBP1, XPO1, XRCC5, YAP1, YARS1, YBX1, YBX3, YDJC, YEATS4, YIF1A, YIPF5, YIPF6, YRDC, YTHDF2, YWHAB, YWHAE, YWHAQ, ZBTB38, ZC3H13, ZC3H15, ZCCHC17, ZDHHC12, ZDHHC3, ZFHX3, ZFP36L1, ZFP36L2, ZMPSTE24, ZMYND11, ZNF326, ZNF428, ZNF462, ZNF503, ZNF511, ZNF706, ZNG1A, ZYX

Column: mmc6.xlsx-fmeso_markers_markergene_res_0-gene
Genes (1749): A4GALT, AAK1, AATF, ABCC3, ABCE1, ABCF1, ABCF2, ACADVL, ACOT9, ACTB, ACTG1, ACTN1, ACTN4, ACTR2, ACTR3, ADAM9, ADGRG1, ADIPOR1, ADIRF, ADPRS, ADRM1, AEBP1, AFDN, AFG3L2, AGO2, AGPAT2, AGPAT5, AHNAK, AIDA, AIG1, AIMP1, AIMP2, AK2, AK4, AK6, AKAP12, AKAP9, AKR1B1, AKT1, ALCAM, ALDH1A1, ALDH2, ALDOA, ALKBH5, ALKBH7, ALYREF, AMD1, ANAPC16, ANK3, ANKLE2, ANP32E, ANXA1, ANXA11, ANXA2, ANXA3, ANXA4, ANXA5, AP1S1, AP2A2, AP2B1, AP3D1, APBB1, APCDD1L, APEH, APEX1, APLP2, APOE, APP, ARF6, ARFIP2, ARGLU1, ARHGAP21, ARHGAP29, ARHGDIA, ARID4B, ARID5B, ARIH2, ARL4A, ARL4C, ARL6IP1, ARL6IP5, ARL8A, ARMC10, ARPC1A, ARPC1B, ARPC2, ARPC3, ARPC4, ARPC5L, ARPP19, ARSJ, ASAH1, ASAP1, ASAP2, ASPH, ATAD1, ATAD3A, ATF3, ATF4, ATF5, ATG101, ATG12, ATP1B1, ATP1B3, ATP2A2, ATP5F1B, ATP5F1E, ATP5MC1, ATP5MC2, ATP5ME, ATP5MF, ATP5MG, ATP5MJ, ATP5MK, ATP5PO, ATP6AP2, ATP6V0B, ATP6V0C, ATP6V0E1, ATP6V1D, ATP6V1E1, ATP6V1F, ATP6V1G1, ATRAID, ATRX, ATXN10, ATXN7L3B, AUP1, AURKAIP1, AXL, B2M, B4GALT4, B4GALT5, BAG1, BASP1, BAZ1A, BBLN, BBX, BCAM, BCAP31, BCL10, BCL2L1, BCL7B, BDH2, BEX1, BEX2, BEX3, BEX4, BGN, BHMT, BICC1, BIK, BMP2, BMP4, BMS1, BNIP3, BOLA3, BOP1, BORCS7, BPTF, BRD4, BRD9, BRI3, BRIX1, BRMS1, BSG, BTF3, BTG1, BTG2, BTG3, BUD23, BUD31, BYSL, BZW1, C14orf119, C19orf33, C19orf53, C1QBP, C1orf122, C8orf33, CAB39, CALD1, CALR, CAMK2N1, CAP1, CAPG, CAPN1, CAPN2, CAPNS1, CAPZA1, CARS1, CARS2, CAST, CAV1, CAV2, CAVIN1, CAVIN3, CBX1, CBX5, CBX6, CCDC124, CCDC137, CCDC198, CCDC47, CCDC59, CCDC86, CCL2, CCN1, CCN2, CCNC, CCND1, CCND2, CCNI, CCNL1, CCT2, CCT3, CCT4, CCT5, CCT6A, CCT7, CCT8, CD164, CD24, CD2AP, CD320, CD40, CD44, CD47, CD55, CD59, CD63, CD81, CD99, CDC123, CDC37, CDC42EP1, CDC42EP3, CDC42SE1, CDCP1, CDH1, CDH2, CDH6, CDK11B, CDK14, CDK2AP2, CDK6, CDKN1A, CDKN1C, CDV3, CDYL, CEBPD, CEBPG, CEBPZ, CELF1, CEP170, CFI, CFL1, CHCHD2, CHCHD3, CHMP2B, CHMP4B, CHORDC1, CIAO2B, CIB1, CIC, CIRBP, CISD1, CITED2, CITED4, CLCF1, CLDN3, CLDN4, CLDN6, CLDN7, CLIC1, CLIP1, CLPP, CLPTM1, CLPTM1L, CLTB, CLU, CMSS1, CMTM3, CNIH4, CNKSR3, COA3, COA4, COA6, COBLL1, COL18A1, COL4A1, COL4A2, COL6A2, COPS2, COPS3, COPS9, COQ10B, COTL1, COX16, COX17, COX19, COX4I1, COX5A, COX6A1, COX6B1, COX6C, COX7A2, COX7A2L, COX7B, COX7C, COX8A, CPM, CRABP2, CREB5, CRIP2, CRYL1, CSNK1D, CSNK2A1, CSNK2B, CSRP2, CST3, CSTB, CTBP1, CTHRC1, CTNNA1, CTNNAL1, CTNNB1, CTPS1, CTSC, CTSD, CTTN, CUTA, CXADR, CXCL2, CXCL3, CXCL8, CXXC5, CYB5A, CYBA, CYC1, CYCS, CYRIB, CYS1, CYSTM1, CYTH2, DAB2, DACH1, DAP3, DAXX, DAZAP1, DBI, DBNL, DCAF13, DCBLD2, DCTPP1, DCUN1D5, DDA1, DDAH2, DDRGK1, DDT, DDX1, DDX10, DDX17, DDX18, DDX21, DDX24, DDX27, DDX39A, DDX41, DDX49, DDX52, DDX54, DEF8, DENR, DESI1, DFFA, DHRS3, DHX15, DIAPH1, DIS3, DKC1, DMKN, DNAJA2, DNAJB1, DNAJB11, DNAJC2, DNAJC3, DNAJC7, DNAJC8, DNAJC9, DNMT1, DNPH1, DNTTIP1, DNTTIP2, DPM1, DPP7, DPYSL2, DPYSL3, DRAP1, DRG1, DSC2, DST, DSTN, DUS1L, DUSP14, DUSP23, DUSP4, DUSP5, DUT, DYNC1I2, DYNC1LI1, DYNLL1, E2F4, EBNA1BP2, ECH1, ECHS1, ECI2, EDF1, EEF1A1, EEF1D, EEF1E1, EFHD2, EFNB2, EFTUD2, EGFR, EGLN2, EGR1, EHBP1, EHD1, EID1, EIF1, EIF1AX, EIF1B, EIF2A, EIF2B2, EIF2S1, EIF2S2, EIF3A, EIF3B, EIF3D, EIF3E, EIF3F, EIF3G, EIF3H, EIF3I, EIF3J, EIF4A1, EIF4E, EIF4E2, EIF4EBP1, EIF4G1, EIF4G2, EIF4H, EIF5A, EIF5B, EIF6, ELF3, ELK3, ELOB, ELOC, ELOVL1, EMC6, EMC7, EMC8, EMG1, EML4, EMP1, EMP3, EMX2, ENDOG, ENO1, ENOPH1, ENSA, ENTR1, EPC1, EPCAM, EPHA2, EPHB1, EPHB2, EPN1, EPN2, EPRS1, EPS8L2, ERGIC3, ERO1A, ERP29, ERRFI1, ERVK3-1, ESD, ESF1, ETF1, ETFB, ETS1, ETS2, EVA1B, EXOC6, EXOSC4, EXOSC5, EXOSC6, EXOSC7, EZR, F11R, F3, FABP5, FAM162A, FAM174C, FAM177A1, FAM50A, FARP1, FARSA, FASN, FASTKD4, FAU, FBL, FBXO2, FBXW11, FBXW5, FCGRT, FERMT2, FEZ2, FGF2, FHL2, FIS1, FJX1, FKBP1A, FKBP4, FLII, FLNA, FLNC, FLOT1, FLRT3, FMNL2, FNBP1L, FOS, FOSB, FOSL1, FOXA2, FOXP1, FRMD3, FTH1, FTL, FXYD2, FXYD5, FXYD6, FYTTD1, G0S2, G3BP1, GABARAP, GADD45A, GADD45B, GADD45GIP1, GAL, GALNT2, GALNT3, GAPDH, GAR1, GART, GATA3, GATAD2A, GCDH, GCHFR, GCLM, GDI1, GFUS, GHITM, GIPC1, GLO1, GLRX2, GLRX3, GLS, GLUD1, GLUL, GMDS, GMFB, GMNN, GNAS, GNB1, GNG11, GNG5, GNL2, GNL3, GNL3L, GNPNAT1, GOLGB1, GOT2, GPAA1, GPAT3, GPATCH4, GPBP1, GPC3, GPI, GPRC5A, GPS2, GPX4, GRPEL1, GRSF1, GRWD1, GSDMD, GSK3A, GSPT1, GSTK1, GSTM3, GSTP1, GTF2A2, GTF2E2, GTF2F2, GTF2I, GTF3A, GTPBP4, GUK1, H3-3A, H3-3B, H4C3, HACD3, HAPLN3, HARS1, HAX1, HBEGF, HDAC7, HELLS, HERPUD1, HES1, HES4, HGS, HIF1A, HIGD1A, HIGD2A, HLA-A, HLA-B, HLA-C, HLA-E, HM13, HMGA1, HMGB1, HMGB2, HMGN2, HMGN3, HMOX2, HNRNPA1, HNRNPA2B1, HNRNPAB, HNRNPR, HOXB6, HOXB7, HOXB8, HOXB9, HP1BP3, HPN, HPRT1, HRAS, HRH1, HS3ST1, HSBP1, HSF1, HSP90AA1, HSP90B1, HSPA1A, HSPA1B, HSPA4, HSPA9, HSPB1, HSPBP1, HSPD1, HSPE1, HSPH1, HTRA1, IARS1, IDH3A, IER2, IER3, IER3IP1, IER5L, IFI6, IFITM3, IFRD2, IGF2BP2, IGF2BP3, IGFBP2, IGFBP3, IGFBP4, IGFBP6, IGFBP7, IKBIP, IL11, IL32, ILF2, ILKAP, IMP4, IMPA2, INF2, INSIG1, INSIG2, IPO5, IPO7, IQGAP1, IRAK1, IRF3, IRS2, ISG20, ISG20L2, ITGA2, ITGA3, ITGA6, ITGB1, ITGB1BP1, ITGB6, ITM2B, ITM2C, ITPRIPL2, IVNS1ABP, JAG1, JAK1, JMJD6, JOSD1, JPT1, JPT2, JUN, JUNB, JUND, JUP, KARS1, KCMF1, KCNJ15, KCNMA1, KCNN4, KCTD12, KDELR1, KDELR2, KDM5B, KDM6B, KDSR, KHDRBS3, KIF21A, KLC1, KLF5, KLF6, KLF7, KMT2E, KMT5A, KNOP1, KPNA3, KPNA4, KPNB1, KRR1, KRT10, KRT17, KRT18, KRT19, KRT7, KRT8, KTN1, KXD1, LAD1, LAMA3, LAMB1, LAMB3, LAMC2, LAMP5, LAMTOR5, LAP3, LAPTM4A, LAPTM4B, LARP1, LARP1B, LDHA, LDHB, LDLR, LEPROT, LETM1, LGALS1, LGALS3, LIF, LIMCH1, LLPH, LMF2, LMNA, LMO7, LONP1, LRPAP1, LRRC59, LRRC75A, LRRC8A, LRRFIP1, LRRFIP2, LSM1, LSM12, LSM3, LSM7, LSR, LTV1, LUC7L3, LY6E, LYAR, LYPD1, LYPLA2, M6PR, MAFF, MAGED2, MAGOH, MAK16, MAL, MAL2, MALL, MANF, MAP1B, MAP1LC3B, MAP2K1, MAP2K3, MAP3K1, MAP4K4, MAP4K5, MAP7, MAP7D1, MAPRE1, MARCKSL1, MAT2A, MBD3, MBNL1, MBOAT2, MCAM, MCM3, MCM4, MCM7, MCRIP2, MDH1, MDH2, MDK, MECP2, MED8, MEIS1, MEST, MET, METAP1, METAP2, METTL9, MFAP2, MFSD12, MGAT4B, MGST3, MICOS10, MIF, MISP, MIX23, MMADHC, MMP7, MNAT1, MNS1, MOB4, MORC4, MPC2, MPDU1, MPHOSPH6, MPHOSPH8, MPRIP, MRFAP1, MRPL1, MRPL12, MRPL15, MRPL20, MRPL21, MRPL23, MRPL27, MRPL33, MRPL36, MRPL38, MRPL4, MRPL41, MRPL47, MRPL52, MRPL9, MRPS12, MRPS15, MRPS17, MRPS18C, MRPS23, MRPS6, MRTO4, MSANTD3, MSMO1, MSN, MT-ATP8, MT-CO1, MT-CO3, MT-CYB, MT-ND3, MT-ND4L, MT-ND6, MT1E, MT1X, MT2A, MTAP, MTCH1, MTDH, MTFP1, MTHFD1L, MTHFD2, MTLN, MTRF1L, MTSS1, MVP, MYDGF, MYH9, MYL12A, MYL12B, MYL6B, MYLIP, MYO10, MYO1C, MYO6, MYOF, N4BP2L2, NAA10, NAA15, NAA20, NAA50, NANS, NAP1L1, NARS1, NAT14, NBL1, NCEH1, NCKAP1, NCLN, NCS1, NDFIP2, NDUFA1, NDUFA11, NDUFA12, NDUFA3, NDUFA6, NDUFA9, NDUFAB1, NDUFAF2, NDUFAF4, NDUFAF8, NDUFB1, NDUFB2, NDUFC1, NDUFS5, NDUFS6, NDUFV3, NEDD9, NELFB, NFIA, NFIB, NFIC, NFKBIA, NFKBIZ, NIBAN2, NICOL1, NIFK, NIP7, NIPA2, NIPAL1, NME1, NME2, NME4, NMT1, NOB1, NOC2L, NOC3L, NOC4L, NOL11, NOL7, NOLC1, NOP10, NOP14, NOP16, NOP56, NOP58, NOS1AP, NOTUM, NPC2, NPM1, NPM3, NQO2, NR2F1, NR2F2, NR2F6, NR3C1, NRBP1, NREP, NRIP1, NRP2, NSA2, NSRP1, NT5C3A, NT5E, NTMT1, NUAK2, NUCKS1, NUCLEOLIN, NUDC, NUDCD1, NUDT15, NUP58, NUPR1, NUTF2, OAF, OCIAD1, OCIAD2, ODC1, ORAI1, ORC4, ORMDL2, OS9, OST4, OSTC, P4HA1, P4HA2, P4HB, PA2G4, PABPC1, PABPC4, PAFAH1B2, PAFAH1B3, PAICS, PAK1IP1, PALLD, PAM16, PARK7, PAX8, PBDC1, PBX1, PCBD1, PCM1, PCMT1, PCP4, PCSK1N, PDAP1, PDCD10, PDCD11, PDCD2, PDCD5, PDIA3, PDIA6, PDLIM2, PDLIM4, PDLIM5, PDLIM7, PDP1, PDXK, PEA15, PEBP1, PEG10, PELP1, PEPD, PES1, PET100, PFDN2, PFDN4, PFDN5, PFKP, PFN1, PGAM1, PGAM5, PGK1, PGRMC1, PHC2, PHF14, PHGDH, PHLDA1, PHLDA2, PHLDB2, PIK3R1, PIM1, PITPNB, PITPNC1, PKM, PKP3, PLAU, PLAUR, PLCB1, PLD3, PLEC, PLEKHA1, PLEKHA5, PLIN3, PLOD2, PLP2, PLPP2, PLPP5, PMAIP1, PMEPA1, PMF1, PMM1, PMP22, PNISR, PNKD, PNMA1, PNO1, PNOC, PNP, PNPT1, PNRC1, PODXL2, POLD2, POLD4, POLE3, POLE4, POLR1D, POLR1G, POLR2F, POLR2H, POLR2I, POLR2L, POLR3D, POMC, POMP, POR, POU3F3, PPA1, PPAN, PPAT, PPDPF, PPFIBP1, PPIA, PPIC, PPIF, PPIG, PPM1G, PPP1CA, PPP1R10, PPP1R12A, PPP1R14B, PPP1R15A, PPP1R35, PPP2CA, PPP2R1A, PPP2R2A, PPP6R1, PRDX1, PRDX2, PRDX3, PRDX5, PRDX6, PRELID1, PRELID3B, PRKDC, PRMT1, PRNP, PROM1, PRPF19, PRPF4, PRPF6, PRR7, PRRC2A, PRSS23, PRXL2A, PRXL2C, PSAP, PSD3, PSIP1, PSMA1, PSMA3, PSMA7, PSMB1, PSMB10, PSMB7, PSMC1, PSMC3, PSMC4, PSMC5, PSMC6, PSMD1, PSMD11, PSMD12, PSMD13, PSMD14, PSMD2, PSMD3, PSMD6, PSMD7, PSMD8, PSME3, PSMF1, PSMG3, PTBP1, PTBP3, PTGES2, PTGES3, PTGR1, PTMS, PTP4A2, PTPN13, PTRH2, PTTG1, PUM3, PWP1, QPRT, QSOX1, RAB10, RAB11FIP1, RAB11FIP2, RAB1A, RAB32, RAB3IP, RAB5C, RAB5IF, RAB7A, RAB8A, RABAC1, RABEP1, RAC1, RACK1, RAD23A, RAD23B, RAI14, RALBP1, RAMP2, RAN, RANBP1, RANGAP1, RAP1B, RAP1GDS1, RARS1, RBCK1, RBIS, RBM17, RBM27, RBM28, RBM4, RBM8A, RBMS1, RBMX, RBP1, RBPJ, RBPMS, RBX1, RCAN1, RCN2, RDH10, REEP3, REEP5, RELA, RER1, RESF1, REXO4, RHOB, RHOC, RHOD, RHOG, RIC8A, RIOK1, RIOK3, RMDN3, RNASEH1, RND3, RNF10, RNF126, RNF145, RNF181, RNF24, RNF5, RNPS1, ROMO1, RPAP3, RPF1, RPF2, RPIA, RPL10, RPL10A, RPL12, RPL13, RPL13A, RPL15, RPL17, RPL18A, RPL19, RPL21, RPL22, RPL22L1, RPL23, RPL23A, RPL24, RPL26, RPL27, RPL27A, RPL28, RPL3, RPL32, RPL34, RPL35, RPL35A, RPL36, RPL36A, RPL36AL, RPL37, RPL37A, RPL38, RPL39, RPL41, RPL5, RPL7, RPL7L1, RPLP0, RPLP1, RPLP2, RPN1, RPP21, RPS11, RPS12, RPS15, RPS15A, RPS16, RPS17, RPS18, RPS19, RPS19BP1, RPS21, RPS23, RPS24, RPS25, RPS26, RPS27, RPS27A, RPS28, RPS29, RPS3, RPS3A, RPS4X, RPS6KA3, RPS7, RRAS2, RRP1, RRP15, RRP1B, RRP36, RRP7A, RRP9, RRS1, RSL1D1, RSL24D1, RSRC2, RSRP1, RTCB, RTN3, RTN4, RUNX1, RUVBL2, RWDD1, RXYLT1, S100A10, S100A11, S100A13, S100A14, S100A16, S100A2, S100A4, S100A6, SAP30BP, SAR1B, SARAF, SAT1, SAT2, SBDS, SBSPON, SCIN, SCO1, SCP2, SDC4, SDCBP, SDF2L1, SDHA, SDHC, SEC61B, SEC61G, SELENOH, SELENOK, SELENOP, SELENOS, SELENOT, SELENOW, SEM1, SEMA4B, SERBP1, SERF2, SERPINB1, SERPINB6, SERTAD1, SET, SETD3, SF1, SF3A2, SF3B3, SF3B5, SF3B6, SFN, SFPQ, SFT2D1, SFXN1, SGK1, SH2D3A, SH3BGRL3, SH3BP2, SH3BP5, SH3GL1, SH3GLB1, SHKBP1, SHMT2, SINHCAF, SKAP2, SKIL, SKP1, SLBP, SLC12A2, SLC14A2, SLC16A3, SLC1A5, SLC25A24, SLC25A36, SLC25A39, SLC25A4, SLC25A5, SLC2A1, SLC33A2, SLC35F2, SLC36A4, SLC38A1, SLC38A2, SLC38A5, SLC3A2, SLC4A7, SLC52A2, SLC5A3, SLC7A1, SLC7A5, SLIRP, SLK, SLMAP, SLPI, SLX9, SMAD3, SMAD7, SMARCD1, SMC1A, SMIM14, SMIM24, SMOX, SMS, SMYD3, SNRNP27, SNRPA, SNRPA1, SNRPB, SNRPB2, SNRPC, SNRPD1, SNRPD2, SNRPE, SNRPF, SNRPG, SNRPN, SNU13, SNW1, SNX10, SNX9, SOD1, SOD2, SON, SORBS2, SOX17, SPARC, SPATS2L, SPCS1, SPHK1, SPINT1, SPP1, SPRY2, SPTBN1, SQSTM1, SRA1, SREK1IP1, SRFBP1, SRGAP1, SRI, SRM, SRP14, SRP19, SRP72, SRP9, SRPRA, SRPRB, SRRM2, SRRT, SRSF2, SRSF5, SSBP1, SSR2, SSR3, SSRP1, SSU72, ST13, STAT1, STC1, STIP1, STK17A, STK4, STMN1, STMN3, STOML2, STRAP, STUB1, SUB1, SULF2, SUMO2, SUPT16H, SUPT5H, SURF2, SURF4, SURF6, SVIL, SYAP1, SYNCRIP, SYNE2, SYNJ2, SYNPO, SYTL2, SZRD1, TAF11, TAF1B, TAF9, TAGLN2, TARS1, TAX1BP3, TBC1D9, TBCA, TBX3, TCEAL9, TCERG1, TCIM, TCOF1, TCP1, TDG, TEAD1, TECR, TEN1, TENM3, TES, TESC, TFDP1, TFDP2, TFPI2, TFRC, TGIF1, TGOLN2, THBS1, THOC7, TIMM10, TIMM13, TIMM17A, TIMM23, TIMM44, TIMM50, TIMM8B, TIMP1, TIMP3, TJP2, TLE2, TLE3, TLE5, TM4SF1, TM7SF2, TMA16, TMA7, TMBIM4, TMCO1, TMED2, TMED4, TMEM123, TMEM126A, TMEM132A, TMEM14C, TMEM165, TMEM176B, TMEM230, TMEM259, TMEM33, TMEM59, TMEM70, TMEM98, TMOD3, TMSB10, TMSB4X, TMX1, TMX2, TNC, TNFAIP3, TNFRSF12A, TNFRSF1A, TNFRSF6B, TNFSF10, TNIP2, TNPO1, TOMM22, TOMM34, TOMM40, TOMM5, TOP1, TPD52L2, TPI1, TPM3, TPM4, TPR, TPT1, TRAF4, TRAP1, TRAPPC3, TRAPPC4, TRIAP1, TRIB1, TRIM24, TRIM28, TRIM47, TRMT112, TRMT6, TRNP1, TSC22D1, TSC22D3, TSLIG1, TSPAN12, TSPAN4, TSPAN6, TSPO, TSR1, TSSC4, TTC1, TTC3, TTC39A, TUBA1A, TUBA1B, TUBA1C, TUBA4A, TUBB2B, TUBB3, TUBB6, TWF1, TWF2, TXN, TXNDC17, TXNIP, TXNL4A, TXNRD1, TYMP, TYW3, U2AF2, U2SURP, UBA1, UBA2, UBA52, UBAP2L, UBB, UBC, UBE2G2, UBE2I, UBE2K, UBE2L3, UBE2M, UBE2N, UBE2V1, UBL5, UBQLN1, UBXN4, UCHL1, UCHL3, UCHL5, UFC1, UFD1, UFM1, UGCG, UGDH, UGT2B7, UMPS, UPP1, UQCC3, UQCR10, UQCR11, UQCRH, UQCRQ, USP1, USP10, USP14, USP15, USP53, UTP11, UTP14A, UTP18, UTP3, UTP4, UTP6, UTRN, VASP, VBP1, VCAN, VCL, VCP, VDAC1, VDAC2, VEGFA, VEGFB, VGF, VIM, VMP1, VPS28, VPS37B, VPS4A, VWA1, WDR1, WDR43, WDR45B, WDR46, WDR74, WDR77, WDR83OS, WEE1, WFDC2, WSB1, WWTR1, XPO1, XRCC6, YARS1, YBX1, YBX3, YDJC, YPEL5, YRDC, YWHAB, YWHAE, YWHAH, YWHAZ, ZBTB20, ZBTB7A, ZC3H15, ZC3H18, ZCCHC10, ZDHHC3, ZFP36, ZFP36L1, ZMPSTE24, ZMYND19, ZNF207, ZNF326, ZNF428, ZNF593, ZNF655, ZNHIT6, ZPR1, ZRANB2, ZYX
